Source: Rummagene, which extracts columns of genes from supplementary tables. Genes are given as human symbols even where the study used another organism, and not in the table's order.

Genes (502): A1CF ABI1 ABL2 ACKR3 ACSL3 ACVR1 ACVR2A AFF1 AFF3 AKAP9 AKT2 AKT3 ALDH2 ANK1 APC AR ARHGAP26 ARHGAP5 ARHGEF10L ARHGEF12 ARID1A ARID2 ARNT ASPSCR1 ASXL1 ATF1 ATIC ATP1A1 ATP2B3 ATRX AXIN1 B2M BAP1 BARD1 BAZ1A BCL10 BCL11A BCL2 BCL3 BCL7A BCL9 BCOR BCORL1 BCR BIRC3 BIRC6 BLM BRCA1 BRCA2 BRD3 BRIP1 BTG1 BTK BUB1B CALR CAMTA1 CANT1 CARD11 CARS1 CASP3 CASP8 CASP9 CBFB CBLB CCDC6 CCNC CCND3 CCNE1 CCR4 CCR7 CD28 CD74 CD79A CD79B CDC73 CDK12 CDK6 CDKN1A CDKN2A CDKN2C CDX2 CEBPA CEP43 CEP89 CHCHD7 CHD2 CHD4 CHEK2 CHIC2 CHST11 CIC CIITA CLIP1 CLP1 CLTC CNBP CNOT3 CNTNAP2 CNTRL COL1A1 COL2A1 COL3A1 COX6C CPEB3 CREB1 CREB3L2 CREBBP CRNKL1 CRTC3 CSF3R CTCF CTNNA2 CTNNB1 CTNND2 CUL3 CUX1 CXCR4 CYLD CYP2C8 CYSLTR2 DCAF12L2 DCTN1 DDB2 DDR2 DDX10 DDX3X DDX5 DDX6 DEK DGCR8 DICER1 DNAJB1 DNM2 DROSHA EBF1 EED EIF1AX EIF3E EIF4A2 ELF3 ELF4 ELK4 ELL EML4 EPAS1 EPHA3 EPHA7 EPS15 ERBB3 ERBB4 ERC1 ERCC3 ERCC4 ERCC5 ETNK1 ETV6 EXT1 EZH2 EZR FAM135B FAM47C FANCA FANCD2 FANCE FANCG FAS FAT4 FBLN2 FBXO11 FBXW7 FEN1 FES FEV FGFR2 FGFR4 FH FHIT FIP1L1 FKBP9 FLCN FLNA FLT3 FNBP1 FOXL2 FOXO3 FOXP1 FSTL3 FUBP1 FUS GATA2 GMPS GNAQ GNAS GOLGA5 GOPC GPC5 GPHN H3-3A H4C9 HERPUD1 HIP1 HLA-A HNF1A HNRNPA2B1 HOOK3 HSP90AB1 ID3 IDH1 IGF2BP2 IKBKB IKZF1 IL21R IL6ST IL7R IRF4 ISX ITGAV JAK1 JAK2 JUN KAT6A KAT7 KCNJ5 KDM5A KDM5C KDM6A KDR KDSR KEAP1 KIAA1549 KIF5B KLF4 KLF6 KLK2 KMT2A KMT2C KMT2D KNL1 KNSTRN KTN1 LARP4B LASP1 LATS1 LCK LCP1 LEF1 LEPROTL1 LIFR LMNA LMO1 LPP LRIG3 LSM14A LZTR1 MAF MALT1 MAP2K1 MAP2K4 MAP3K1 MAP3K13 MAPK1 MAX MDM4 MED12 MEN1 MITF MLH1 MLLT10 MLLT11 MLLT3 MN1 MPL MRTFA MSH6 MSI2 MTCP1 MTOR MUC1 MUTYH MYB MYC MYD88 MYH11 MYO5A N4BP2 NAB2 NACA NBEA NCKIPSD NCOA1 NCOA2 NCOR2 NDRG1 NF1 NF2 NFATC2 NFE2L2 NFIB NFKB2 NFKBIE NIN NKX2-1 NOTCH2 NPM1 NR4A3 NRAS NRG1 NSD1 NSD2 NSD3 NT5C2 NTHL1 NTRK3 NUMA1 NUP214 NUP98 OLIG2 OMD P2RY8 PABPC1 PAFAH1B2 PALB2 PBRM1 PBX1 PCBP1 PDCD1LG2 PDE4DIP PDGFRB PER1 PHF6 PICALM PIK3CA PIK3R1 PIM1 PLAG1 PLCG1 PML PMS1 PMS2 POLD1 POLG POLQ POT1 PPARG PPM1D PPP2R1A PPP6C PRDM16 PREX2 PRF1 PRKACA PRKAR1A PRKCB PRPF40B PRRX1 PSIP1 PTCH1 PTEN PTK6 PTPN11 PTPRB PTPRC PWWP2A QKI RABEP1 RAD17 RAD21 RAD51B RAF1 RALGDS RANBP2 RAP1GDS1 RARA RB1 RBM10 RBM15 RECQL4 REL RET RFWD3 RGS7 RHOA RHOH RMI2 RNF213 RNF43 RPL10 RPL22 RPL5 RPN1 RUNX1 RUNX1T1 SALL4 SBDS SDC4 SDHA SDHAF2 SDHB SDHC SDHD SEPTIN5 SEPTIN6 SEPTIN9 SET SETBP1 SETD1B SETDB1 SF3B1 SFPQ SGK1 SH2B3 SH3GL1 SHTN1 SIRPA SIX2 SLC34A2 SLC45A3 SMAD3 SMAD4 SMARCA4 SMARCB1 SMARCD1 SMARCE1 SMC1A SMO SND1 SNX29 SOCS1 SOX21 SPECC1 SPEN SPOP SRC SRGAP3 SRSF2 SRSF3 SS18 STAG1 STAT3 STAT6 STIL STK11 STRN SUFU SUZ12 SYK TAL1 TBL1XR1 TCEA1 TCF12 TCF7L2 TCL1A TEC TENT5C TERT TET1 TET2 TFG TFPT TFRC THRAP3 TLX3 TMEM127 TNC TNFAIP3 TNFRSF14 TNFRSF17 TOP1 TP63 TPM3 TPM4 TPR TRAF7 TRIM27 TRIM33 TRIP11 TRRAP TSC1 TSC2 TSHR U2AF1 UBR5 USP44 USP6 USP8 VAV1 VTI1A WAS WNK2 WRN WWTR1 XPA XPO1 YWHAE ZCCHC8 ZEB1 ZFHX3 ZMYM2 ZMYM3 ZNF384 ZNF479 ZNRF3
Column: EVA-13-1708-s002.xlsx-S2_COSMIC_homo_orthologues-Gene_Symbol
Caption: website and matches that were removed between version changes were identified (listed in Table **S3**)  Table S1‐S4  Click here for additional data file

Genes (70): ALK BCL11B BCL6 BIRC3 BRAF CAMTA1 CBFB CCND1 CD74 CIITA CLDN7 CRLF2 DNAJB1 ERG ETV1 ETV4 ETV6 EWSR1 FGFR1 FUS HMGA2 HOXA9 IGH IGK IL2 JAZF1 KMT2A MALT1 MAML2 MAST2 MECOM MLLT10 MRTFA MYB MYC MYH11 NAB2 NFIB NR4A3 NTRK1 NUP214 NUP98 NUTM1 PAX3 PAX5 PAX8 PDGFRA PDGFRB PLAG1 PRKACA RAF1 RARA RBM15 RET ROS1 RSPO3 RUNX1 SLC45A3 STAT6 TAL1 TBL1XR1 TCF3 TCF7L2 TFE3 TRA TRB TRD USP6 VTI1A WWTR1
Column: EVA-13-1708-s002.xlsx-S2_COSMIC_homo_orthologues-Translocation_Partner
Caption: website and matches that were removed between version changes were identified (listed in Table **S3**)  Table S1‐S4  Click here for additional data file

Genes (373): A1CF ABI1 ACKR3 ACVR2A AKAP9 AKT2 ALDH2 APC AR ARHGAP26 ARHGAP5 ARHGEF12 ARID2 ARNT ASPSCR1 ASXL1 ATF1 ATIC ATP1A1 ATP2B3 ATRX B2M BAP1 BARD1 BAZ1A BCL10 BCL7A BCOR BCORL1 BCR BIRC3 BIRC6 BRCA1 BRCA2 BTG1 BTK BUB1B CALR CAMTA1 CANT1 CARD11 CARS1 CASP3 CASP8 CASP9 CBFB CCDC6 CCNC CCNE1 CCR4 CCR7 CD28 CD74 CD79A CD79B CDC73 CDK12 CDKN2A CDKN2C CDX2 CEBPA CEP43 CEP89 CHCHD7 CHD2 CHD4 CHEK2 CHIC2 CHST11 CIC CIITA CLIP1 CLP1 CNBP CNOT3 CNTNAP2 CNTRL COL1A1 COL3A1 COX6C CPEB3 CRNKL1 CTNNA2 CTNNB1 CUL3 CUX1 CXCR4 CYLD CYSLTR2 DCAF12L2 DCTN1 DDB2 DDR2 DDX10 DDX3X DDX5 DDX6 DEK DGCR8 DICER1 DNAJB1 DNM2 DROSHA EBF1 EED EIF1AX EIF3E EIF4A2 ELK4 ELL EML4 EPHA7 EPS15 ERBB3 ERC1 ERCC3 ERCC4 ETNK1 ETV6 EZH2 FAM135B FAM47C FANCA FANCD2 FANCE FANCG FAS FAT4 FBLN2 FBXO11 FBXW7 FES FGFR2 FGFR4 FHIT FIP1L1 FKBP9 FLCN FLNA FLT3 FNBP1 FOXL2 FOXP1 FSTL3 FUBP1 GMPS GOLGA5 GOPC GPHN HERPUD1 HIP1 HNF1A HNRNPA2B1 HOOK3 HSP90AB1 ID3 IDH1 IGF2BP2 IKBKB IKZF1 IL21R IL6ST IL7R IRF4 ISX JUN KCNJ5 KDM6A KDSR KEAP1 KIAA1549 KIF5B KLF4 KLF6 KMT2A KMT2D KNL1 KNSTRN KTN1 LARP4B LASP1 LCP1 LEPROTL1 LIFR LMNA LPP LRIG3 LSM14A LZTR1 MALT1 MAP3K1 MAP3K13 MAPK1 MAX MED12 MEN1 MLLT11 MN1 MPL MRTFA MSH6 MSI2 MTCP1 MTOR MUC1 MUTYH MYB MYD88 MYO5A N4BP2 NAB2 NACA NBEA NCKIPSD NCOA2 NDRG1 NF1 NFATC2 NFE2L2 NFIB NIN NKX2-1 NPM1 NR4A3 NRG1 NT5C2 NTHL1 NUMA1 NUP214 NUP98 OLIG2 OMD P2RY8 PABPC1 PAFAH1B2 PALB2 PBRM1 PBX1 PCBP1 PDE4DIP PDGFRB PER1 PHF6 PICALM PIK3R1 PIM1 PLAG1 PLCG1 PML POLD1 POLG POLQ POT1 PPARG PPM1D PPP2R1A PPP6C PREX2 PRF1 PRKACA PRKAR1A PRKCB PRPF40B PRRX1 PSIP1 PTCH1 PTEN PTK6 PWWP2A QKI RABEP1 RAD17 RAD21 RAD51B RALGDS RAP1GDS1 RARA RB1 RBM10 RBM15 REL RET RFWD3 RGS7 RHOA RMI2 RNF213 RPL10 RPL22 RPL5 RPN1 RUNX1 SALL4 SBDS SDC4 SDHA SDHAF2 SDHB SDHC SDHD SET SETBP1 SETD1B SETDB1 SF3B1 SH2B3 SH3GL1 SHTN1 SIRPA SLC34A2 SLC45A3 SMAD4 SMARCA4 SMARCB1 SMARCD1 SMARCE1 SMC1A SMO SND1 SNX29 SOCS1 SOX21 SPECC1 SPOP SRGAP3 SRSF2 SRSF3 SS18 STAG1 STAT3 STIL STK11 STRN SUFU SUZ12 SYK TBL1XR1 TCEA1 TENT5C TERT TFG TFPT TFRC TMEM127 TNC TNFAIP3 TNFRSF14 TNFRSF17 TOP1 TPR TRAF7 TRIM27 TRIM33 TRIP11 TRRAP TSC1 TSC2 TSHR UBR5 USP44 USP6 USP8 VAV1 VTI1A WAS WNK2 WWTR1 XPA XPO1 YWHAE ZCCHC8 ZEB1 ZFHX3
Column: EVA-13-1708-s002.xlsx-S2_COSMIC_homo_orthologues-cancer_genes
Caption: website and matches that were removed between version changes were identified (listed in Table **S3**)  Table S1‐S4  Click here for additional data file

Genes (11): CDK6 CHD2 DCAF12L2 EXT1 KEAP1 MLLT3 PRDM16 PTEN SETD1B TRIM33 USP6
Column: EVA-13-1708-s002.xlsx-S3_DE_old_vs_young_gulls-Gene_Symbol
Caption: website and matches that were removed between version changes were identified (listed in Table **S3**)  Table S1‐S4  Click here for additional data file

Genes (7): A2M EGF JAK2 RICTOR SIRT7 TFDP1 VCP
Column: EVA-13-1708-s002.xlsx-S4_gull_mammal_ageing_genes-ageing_gene
Caption: website and matches that were removed between version changes were identified (listed in Table **S3**)  Table S1‐S4  Click here for additional data file

Paper: PMC7428815
